Paper: PMC8354493
Gene lists read by software from the paper's tables and supplementary files (Rummagene). Names were converted to human gene symbols, whatever the organism studied; row order is not kept.

Column: JDI-12-1306.nxml--Target_genes
Caption: non‐coding RNA are two kinds of critical epigenomic regulators49, 50 of adipogenesis. Wang et al.5**1**  The role of N6‐methyladenosine modification in adipogenesisRUNX1T1PPARGCCNA2, CDK2ATG5, ATG7JAK2–CCNA2JAK1CCND1MTCH2FAM134B
Genes (8): RETREG1 JAK1 MTCH2 RUNX1T1 CCND1 JAK2 CCNA2 PPARG
